Paper: PMC3242517
Source: Rummagene, which extracts columns of genes from supplementary tables. Genes are given as human symbols even where the study used another organism, and not in the table's order.

Column: bjc2011355x2.xls-BCa_GrpGeneSignal-SYMBOL
Caption: Click here for additional data file
Genes (505): ABCB1, ABCC1, ABCC2, ABCG2, ABL1, ACADS, ACE, ACOT11, ACP5, ACTB, ADGRG1, ADM, AFF3, AGT, AK3, AKIP1, AKT1, AKT2, AKT3, ALCAM, ALDH6A1, ANG, ANGPT2, ANK3, APOE, AREG, ARHGDIB, ASAP1, ASNS, ATAD2, ATF5, ATP5F1B, ATP8B1, ATR, AURKA, AURKB, BAD, BAG1, BAK1, BBC3, BCAS2, BCL2, BCL2L1, BCL2L14, BHLHE40, BID, BIK, BIN1, BIRC5, BLM, BMF, BNIP3, BRAF, BRCA1, BRCA2, BTG2, BUB1, C3, CACNG4, CALR, CASP2, CASP3, CASP8, CCN1, CCN2, CCNB1, CCNB2, CCND1, CCND2, CCNE1, CCNE2, CCNL2, CD24, CD274, CD44, CD68, CDC20, CDC25B, CDC42BPA, CDC42EP4, CDC45, CDC6, CDH1, CDH2, CDH3, CDK16, CDK4, CDKN1A, CDKN1B, CDKN1C, CDKN2A, CDKN2B, CENPA, CENPN, CENPU, CES1, CGA, CHEK1, CHEK2, CHI3L2, CKS2, CLK2, CNKSR1, COL18A1, COL4A2, COL9A2, CRABP1, CRIPTO, CRYAB, CSF2RA, CSF3, CSNK2B, CST1, CTNNA1, CTNNB1, CTSV, CX3CL1, CXCL1, CXCL10, CXCL14, CXCL8, CXCR4, CYP3A4, DAD1, DCBLD2, DCK, DDB1, DEGS1, DICER1, DLGAP5, DNAJA1, DUSP4, E2F1, E2F2, EEF1A1, EFNA1, EFNB2, EGF, EGFR, EGR1, EIF1, EIF2AK2, EIF4E, EIF5B, EMP1, EMSY, ENG, ENO1, EP300, EP400, EPAS1, EPCAM, EPO, EPOR, ERAS, ERBB2, ERBB3, ERBB4, ERG, ERGIC3, ESPL1, ESR1, ETS1, ETV1, ETV6, EXT1, EZH2, F2, F2R, F3, FAS, FEN1, FGF1, FGF2, FGF4, FGFR1, FGFR2, FGFR4, FHIT, FIBP, FKBP1A, FKBP2, FKBP4, FLII, FLNB, FLT1, FLT3, FLT4, FN1, FOXA1, FOXC1, FOXM1, FSCB, FUT8, FZD7, GAB2, GADD45A, GAPDH, GAS2, GATA3, GBE1, GBX2, GGH, GINS2, GMPS, GNAZ, GOLM1, GPX4, GRB7, GSN, GSPT1, GSR, GSTM3, GSTP1, GTF2H3, GTSE1, GUSB, H2AZ1, HCFC1, HDAC1, HDAC2, HDGFL3, HIF1A, HILPDA, HMGA1, HOXA5, HPSE, HRAS, HSD17B4, HSPA5, ID1, IFI6, IFNG, IGF1, IGF1R, IGFBP2, IGFBP3, IGFBP4, IGFBP5, IGFBP7, IKZF1, IL10, IL11, IL12A, IL18, IL1A, IL1B, IL20, IL6, ILF2, ILK, IREB2, IRF1, ITGAV, ITGB3BP, JAG1, KAT7, KDR, KIF20A, KIF23, KIF2C, KIT, KLF6, KPNA2, KRAS, KRT1, KRT13, KRT17, KRT19, KRT5, KRT6B, L1CAM, LAMC2, LAPTM4B, LDHA, LMNA, LOX, LOXL2, LRBA, LRP2, LTA, LTBP1, LY6D, MAD2L1, MAL2, MAP2K4, MAPK1, MAPK14, MAPT, MBNL2, MCL1, MCM2, MCM6, MDM2, MED1, MED24, MELK, MFGE8, MGST3, MKI67, MLH1, MLLT10, MLPH, MMP1, MMP11, MMP2, MMP3, MMP7, MMP9, MRPS12, MSH2, MSH6, MTOR, MUC1, MYB, MYBL2, MYC, NAT1, NCOA3, NDC80, NDP, NDRG1, NES, NFAT5, NFYA, NGFR, NME1, NOTCH2, NOTCH4, NPTN, NPY1R, NRAS, NRP1, NTRK3, NUSAP1, ORC3, ORC6, OXCT1, P4HA1, PARP4, PCNA, PDCD5, PDGFA, PDGFB, PDLIM5, PDPN, PERP, PFKP, PGAP3, PGAP6, PGK1, PGR, PIK3CA, PIK3R1, PKMYT1, PLA2R1, PLAAT1, PLAAT4, PLAT, PLAU, PLAUR, PLK1, PLPP5, PMS1, PMS2, POLQ, PPP1CC, PPP2R1A, PPP4C, PRAME, PRC1, PRDX4, PRKDC, PRPSAP1, PSMC2, PSMD2, PSMD7, PTDSS1, PTEN, PTGS2, PTN, PTP4A2, RAB31, RAB6B, RAC1, RACGAP1, RAD21, RAN, RAP1GDS1, RARA, RB1, RBP3, RBP7, RERG, RFC4, RGS10, RHEB, RHOB, RHOJ, RNF11, RNF115, RNF2, RPRM, RUNX1T1, RUNX3, S100A10, S100A4, SCGB3A1, SCNN1G, SCO2, SCUBE2, SDC4, SDF2, SELENBP1, SEMA3F, SERPINA3, SERPINB1, SERPINB2, SERPINE1, SERPINF1, SFRP1, SIPA1, SLC14A1, SLC2A1, SLC2A3, SLC35A1, SLC39A6, SLIT2, SMARCA4, SNAI1, SNAI2, SNCG, SPP1, SQLE, SRGAP1, STAT5A, STC2, STK11, STK25, STK3, SUPT16H, SVIL, TACC2, TACSTD2, TAGLN, TBPL1, TCF4, TEP1, TERT, TFAP2C, TFAP4, TFF1, TFF3, TFPI, TFRC, TGFA, TGFB1, TGFB3, THBS1, THBS4, THRSP, TIMP1, TIMP2, TIMP3, TIMP4, TK1, TLK1, TMPRSS2, TNF, TNFRSF10B, TNFRSF10D, TNFSF10, TNFSF11, TNFSF13, TNFSF15, TOP1, TOP2A, TP53, TRIM29, TRIP13, TSC1, TSC22D1, TSPAN1, TSPAN13, TSPAN5, TUBG1, TWIST1, UBE2T, UCKL1, UHRF1, USP22, VCAM1, VEGFA, VTCN1, VWF, WNT1, WRN, XBP1, YWHAZ, ZBTB20, ZEB1, ZFP36L2, ZNF217, ZNF668, ZSCAN21

Column: bjc2011355x2.xls-PAM_Output-List_of_Significant_Genes_for_Threshold_0; bjc2011355x2.xls-PAM_Export-SYMBOL
Caption: Click here for additional data file
Genes (30): AFF3, CRYAB, CTSV, CXCL1, DUSP4, ENO1, ERBB2, ERBB4, ESR1, FOXA1, GATA3, GRB7, ILF2, LY6D, MED24, MLPH, MMP7, MMP9, MYB, NAT1, NDRG1, OXCT1, PERP, PLAAT4, RARA, SLC39A6, SPP1, TFF1, TFF3, XBP1
